Source: Rummagene, which extracts columns of genes from supplementary tables. Genes are given as human symbols even where the study used another organism, and not in the table's order.

Genes (25): CARD14 CARM1 ELMO1 ERAP1 ETS1 FBXL19 IFNGR2 IL12B IL12RB1 IL23A IL23R IRF4 KLF4 MBD2 REL RNF114 RUNX3 SOCS1 STAT3 TNFAIP3 TNFRSF9 TNIP1 TRAF3IP2 TYK2 UBE2L3
Column: fimmu-10-01764.nxml--Psoriasis-associated_gene_locus

Paper: PMC6676248
